Paper: PMC8558302
Source: Rummagene, which extracts columns of genes from supplementary tables. Genes are given as human symbols even where the study used another organism, and not in the table's order.

Column: fmolb-08-720645.nxml--Cell_types
Caption: these immune markers in gastric cancer using the GEPIA. Similar results were shown in **Table 3**  Correlation between ARHGAP11A and related immune markers in GEPIANon-tumorpCD3ECCL2NOS2CCR7KIR2DL30.12HLA-DPB1−0.24STAT10.13GATA3IL21CTLA4
Genes (43): IL13, KIR2DL4, KIR3DL1, LAG3, STAT1, KIR3DL3, MS4A4A, TGFB1, PTGS2, CCR8, IL17A, CD8B, GZMB, STAT5B, IL10, CD2, CD68, CD8A, IL21, IFNG, HLA-DRA, CSF1R, CCR7, VSIG4, KIR2DL3, ITGAM, HLA-DQB1, HAVCR2, HLA-DPA1, IRF5, STAT4, ITGAX, TNF, NRP1, KIR2DS4, STIM1, STAT6, CD79A, CTLA4, CD1C, STAT5A, CD3E, KIR3DL2

Column: fmolb-08-720645.nxml--Gene_markers
Genes (10): HLA-DPB1, CD3E, IL21, GATA3, STAT1, CCL2, CCR7, CTLA4, NOS2, KIR2DL3
